Paper: PMC7062729
Gene lists read by software from the paper's tables and supplementary files (Rummagene). Names were converted to human gene symbols, whatever the organism studied; row order is not kept.

Column: 41598_2020_Article_61331.nxml--Gene
Caption: selected SNPs on the response to TNFi (defined as a change in DAS28 after **6**)  Meta-analysis for the association of NFKB-related polymorphisms and relative change of DAS28 score (∆DAS28)OR (95% CI)∂GBP6IKBKBIRF4KLRC1KLRK1 | KLRC4LOC105376246NFKB1NFKB2NFKB2 | PSDNFKBIBNLRP3RELRELATLR10TLR4TLR5TLR9 | | TWF2TRAF1 | | C5
Genes (13): NFKB2, NFKB1, NLRP3, IKBKB, TLR10, TLR4, RELA, NFKBIB, REL, TLR5, GBP6, KLRC1, IRF4
